Paper: PMC6293577
Gene lists read by software from the paper's tables and supplementary files (Rummagene). Names were converted to human gene symbols, whatever the organism studied; row order is not kept.

Column: 13148_2018_593_MOESM1_ESM.xlsx-M10h_vs_M0-Closest_TSS_gene_name
Caption: During the data preprocessing stage, 64,5**1**  Full results representing all CpGs within the analyzed contrasts with significantly changed methylation levels, identified after correction for multiple testing using the Benjamini-Hochberg method. (XLSX 21 kb)
Genes (58): ADRA2C, ANK3, AOX1, BACE2, BANP, BBS5, CAMKK1, CANX, CCHCR1, CD34, CDCA7L, CDH24, CLVS2, CMKLR1, CNTN3, CTTN, DENND2B, ELAVL4, EML3, EPHB1, EXPH5, FAM187B, FRY, GAR1, GCNT4, GINS2, GLIS2, GLRB, GTF2H5, GZMB, HSPA4, KDM7A, KIAA1614, KIF1A, LAYN, LHX5, MAP3K1, MPG, MTMR10, MTMR12, MUC4, NAP1L1, PEX7, PIWIL1, POFUT2, RGS10, RPS21, SEMA6A, SIX3, SLC16A10, SOX1, TBC1D5, TMC3, TMEM131L, TMEM161A, TYMP, UPF1, ZNF613

Column: 13148_2018_593_MOESM1_ESM.xlsx-M7d_vs_M0-Closest_TSS_gene_name
Genes (46): ADAM8, ARHGEF4, CAMKK1, CD6, CD79B, CDC42BPG, CHD5, CNOT12, CORO2A, DNAJC8, DUSP19, EFR3B, ELFN1, EML3, FADS6, FKBP4, FNDC3A, GPR180, HEG1, IL17F, IRAG2, KCNC1, KIAA1614, LRRC4, MEOX2, MRI1, MRPS23, NALF1, NEDD4L, NKX2-3, NTNG2, PDE6A, PLEC, POFUT2, RFX4, RIMS1, RRP15, SCN2A, SVIL, TBCE, TEDC1, TMED2, UBE2I, UPF1, URAD, VPS8

Column: 13148_2018_Article_593.nxml--FDR_1
Caption: During the DMR analysis, we found 1**3**  Differentially methylated regionsM10h vs M0CDCA7LCLVS2BACE2, MIR3197EXPH5KCNE4TTC38TTC39AM7d vs M0GPR19TMEM216
Genes (7): ADAM8, CAMKK1, EML3, KIAA1614, SIX3, UPF1, VPS8
